Source: Rummagene, which extracts columns of genes from supplementary tables. Genes are given as human symbols even where the study used another organism, and not in the table's order.

Genes (19): CD14, CD19, CD28, CD4, CD44, CD80, CD86, CSF1R, CTLA4, CX3CR1, GFAP, IL10, IL17A, IL1B, IL4, IL6, PTPRC, SELL, TLR4
Column: 12974_2020_1983_MOESM9_ESM.docx-0-Antibody
Caption: Purified CNS-single cells (3 × **1**)  Additional file 9: Table 1. CyTOF mass cytometry antibody panel. The full metal-conjugated antibody panel used for CyTOF mass cytometry experiments

Paper: PMC7576835
